Paper: PMC4270755
Source: Rummagene, which extracts columns of genes from supplementary tables. Genes are given as human symbols even where the study used another organism, and not in the table's order.

Column: pone.0115152.s006.docx-0-Gene
Caption: **S2 Table**  List of tumor-specific and non-tumor-specific variations in the early and the advanced HCC. (DOCX)  Click here for additional data file
Genes (279): ABCA5, ABL2, ACAD8, ADAMTS20, ADAMTS6, ADGRG4, ADGRV1, AFF2, AHNAK2, AKAP5, ALK, ANAPC10, ANK1, ANKRD1, ANKRD28, AOX1, APCS, APOL3, ARCN1, ARHGAP10, ARHGAP15, ARHGEF38, ARNT, ASXL3, ATG3, ATP6V0A2, BAZ2A, BBS12, BBS5, BRWD1, BTN2A1, BUB1, CACNA1E, CACNA2D3, CALHM6, CAMSAP2, CATSPERE, CCDC88A, CCNH, CCNT1, CCR1, CCR5, CCT7, CD34, CDC25A, CDH19, CDK1, CEP350, CEP85L, CES5A, CFAP69, CHEK2, CHSY1, CLCA1, CLEC12A, CMYA5, CNOT1, COCH, COL1A2, COL20A1, COL6A5, CSPP1, CTNNB1, CTNND2, CUBN, CYB5A, CYRIB, DAAM1, DAP3, DCPH1, DDX17, DHX29, DHX35, DISP1, DLG3, DMXL2, DNA2, DNAAF1, DNAAF11, DNAH14, DNAJC10, DOCK3, DOK6, DOP1A, DPP8, DROSHA, DYNC2H1, DYRK2, EME1, ENTPD1, EPB41L4A, ERBIN, ERN1, EXOG, FAM114A2, FAM151B, FAM47A, FEZ1, FIGNL1, FILIP1L, FYN, GANC, GNB4, GOLGA4, GPD1, GPN3, GPRC6A, GRPR, GSPT2, GSTA4, H2AC16, H2BC5, HERC4, HLX, HMCN1, HSP90AB1, IFNAR2, IFT74, IL1RAP, IL36G, INSYN2A, IRF2, ITGA1, ITGA10, ITIH6, ITPKC, ITPR2, KIF4B, KIFAP3, KRCC1, KRTAP26-1, LANCL2, LMO7, LRBA, LRP1B, LRRFIP2, LRRTM4, LSG1, LY75, LYST, MAN1C1, MAP10, MATR3, MBD4, MCF2L, MDH1B, ME1, MED23, MED27, METTL24, MIA3, MICU2, MNDA, MOG, MORN1, MROH1, MS4A6E, MTCL3, MYBPC1, MYCBP2, MYH10, MYO10, MYSM1, N4BP2, NAXD, NCOA6, NEMP2, NFRKB, NFXL1, NME7, NME8, NOS1, NR1H4, NSMCE2, NTNG1, NWD2, OR2J3, OR2M7, OR52I1, OR5AC2, OR5T3, PABPC1, PAICS, PALMD, PBK, PCCB, PCDHB10, PCDHB11, PCDHB5, PCLO, PIGT, PLAA, PLXNA2, PPP1R14D, PPP2R1B, PRELID3B, PREPL, PRKG1, RAB6B, RAD51C, RALGAPA1, RANBP17, RDH10, RFT1, RNASEL, RNF180, RPS12, RPS6KC1, RPTN, RXRG, RYR2, SAMD9L, SCN5A, SCN8A, SETD2, SF3B1, SI, SIDT1, SLC12A2, SLC13A1, SLC16A4, SLC26A8, SLC35A5, SLCO1C1, SLF1, SMAD4, SPP2, SPRR2B, SPTY2D1, ST6GAL2, STX6, STX7, SULF1, SUPT6H, SYT16, TAF11, TBC1D19, TBX18, TCAIM, TCHHL1, TG, THUMPD2, TIGD2, TMEM132E, TOMM40L, TRAM1, TRAPPC9, TRHR, TRPM7, TRPM8, TSLIG3A, TTN, TUBGCP3, TXNDC16, UBE2C, UBR1, UNC80, USP28, USP40, UST, UTP20, VPS13A, VPS13C, VPS45, WDFY4, XIRP2, XPOT, XRCC5, YWHAE, ZNF112, ZNF121, ZNF14, ZNF175, ZNF239, ZNF625, ZNF677, ZNF845, ZNF883, ZRANB1

Column: pone.0115152.s006.docx-1-Non-Tumor-specific_variants_3
Caption: **S2 Table**  List of tumor-specific and non-tumor-specific variations in the early and the advanced HCC. (DOCX)  Click here for additional data file
Genes (196): A2ML1, ABCA10, ABCA5, ACACA, ADAM7, AGL, AKAP9, ANK3, ANO4, AP3B1, ARB2A, ARHGEF28, ARHGEF38, ARSK, ASPM, BCAT1, BNIP5, BRD10, BRIP1, C1QTNF3, C2CD3, C5orf24, CA5B, CAPN7, CATSPER1, CBY2, CCBE1, CCDC30, CCNB3, CDK1, CDS2, CENPQ, CFAP69, CHD6, CHTOP, CNTN6, COCH, COL8A1, COPS5, CUL1, DAAM1, DCAF16, DCBLD1, DDX39B, DHX35, DMXL1, DNAH6, DNAJC10, DOCK3, DSEL, DYNC2H1, EDRF1, ELOB, EVI5, FAM114A2, FAM151B, FAT1, FGF14, FKBP6, FOCAD, FRMD5, FRYL, FSTL5, GEMIN2, GNPAT, GPRC6A, GZMK, HACL1, HAUS6, HECTD4, HMCN1, HNRNPDL, IFNB1, IL1RAPL2, IMPA1, INTS6, ITFG1, ITGAV, JAK2, KCNQ5, KIAA0753, KIF13A, KIFAP3, LIFR, LRRFIP2, LRTM3, LSM14A, MBD4, MED13L, MELK, MORF4L1, MOV10L1, MROH2B, MRPL16, MSH3, MTMR12, MTRF1L, MUC16, MYCBP2, MYH3, MYOZ2, NARS2, NDFIP2, NDUFB8, NECAP2, NF1, NME8, NRXN1, ODAD3, ODF2, OR10R2, OR1L4, OR51A7, OR51B2, OR5F1, OR5T1, OR5T3, OR6C74, PDS5A, PDS5B, PIGN, PKHD1L1, PLPPR4, POGLUT1, PPFIA2, PPM1A, PRELID3B, PRNP, PRRC2C, PSMD7, PTBP3, PTCHD3, PTGES3L, PTPN4, PTPRG, RAB3GAP1, RAD1, RAD23B, RALGAPA1, RFT1, RGS8, RHBG, RICTOR, RIOK2, RNF17, RPS6KC1, SCAPER, SEC61A1, SERPINB10, SETD3, SLC22A10, SLC25A13, SLC25A24, SLC44A5, SLC9D1, SMC2, SMC3, SNCAIP, SPEN, SPTB, SPTBN5, SPTLC1, SPTY2D1, STEAP1, SYNE1, TAF11, TASOR2, TCF20, TCTN2, TET2, TLE1, TMEM79, TMPO, TTN, TUBGCP6, UBAP2, UBR3, UBR4, USF3, USH2A, USP14, USP51, VIRMA, VNN1, VPS9D1, WDR31, WRN, XRCC5, ZBED2, ZFP57, ZNF197, ZNF304, ZNF543, ZNF625, ZNF711, ZSCAN5A
